Paper: PMC2712882
Gene lists read by software from the paper's tables and supplementary files (Rummagene). Names were converted to human gene symbols, whatever the organism studied; row order is not kept.

Column: v1.xml-TABLE_1-Gene_Symbol
Genes (196): AFTPH, AIDA, AIRIM, ALS2CL, AMZ2, ANAPC16, ANKRD36B, ANKZF1, APBB2, ARGLU1, ARHGEF19, ARK2N, ATG101, ATP13A3, BLTP1, BLTP3A, BROX, BSDC1, C2CD5, C5orf24, C9orf152, CAMSAP1, CARNMT1, CARS2, CCDC117, CCDC57, CCNYL1, CEP112, CEP192, CERS4, CFAP44, CGNL1, CHD1L, CHMP7, CIAO2A, CMBL, CNOT11, CNOT6L, COA7, COX18, CREB3L2, CWC25, CWF19L1, CXXC5, DALRD3, DEF8, DENND6A, DGLUCY, DMKN, DYNC2I1, ECHDC2, EIF4B, EMC4, EME2, ERMARD, ESRP2, FAM107B, FAM111A, FAM114A1, FAM133B, FAM199X, FAM20B, FAM76B, FCHO2, FHIP1B, FNBP1L, GASK1B, GPATCH11, GPN2, GPRC5B, HECTD3, IAH1, ILRUN, INTS10, INTS3, JADE2, JAGN1, KCTD12, KRCC1, KXD1, LMF2, LYAR, MACIR, MAGOHB, MANSC1, MCU, MED25, MMGT1, MPZL3, MTMR10, MYH14, MZT2B, N4BP2L2, NAA25, NACC1, NBPF15, NECAP2, NHLRC2, NOC4L, NOL10, NOL12, NOMO1, NSMCE4A, NUDT16, ODAM, ORMDL1, PACRGL, PCED1B, PCMTD1, PLCXD1, PLEKHS1, PLXNA1, POLG, PPP1R35, PRR14, PRRC1, PRRC2B, RABL6, RBPJ, RESF1, RIPOR1, RMDN3, RNF144B, RUSF1, RWDD4, SACK1E, SAPCD2, SARAF, SCRN2, SERTAD4, SETD5, SH2D4A, SHKBP1, SLC25A46, SLC38A12, SMIM14, SMIM7, SPATA13, SPATA20, SPG11, SPTY2D1, SRSF2, STOX1, STX17, SYCP2L, TARS2, TBC1D17, TCEAL4, TDRP, TENT5A, TENT5C, TEPSIN, TIMCC, TMCO4, TMEM100, TMEM109, TMEM125, TMEM127, TMEM134, TMEM168, TMEM184A, TMEM25, TMEM267, TMEM43, TMEM44, TMEM62, TRMT61A, TTC13, TTC17, TTC19, TTC21B, TTC31, TUT7, UFM1, UFSP2, UPRT, VPS37A, WIPI1, YJU2, YJU2B, ZC3H12A, ZDHHC21, ZFC3H1, ZFYVE27, ZGPAT, ZMAT2, ZMAT5, ZMIZ2, ZNF280D, ZNF517, ZNF557, ZNF618, ZNF664, ZNF700, ZNF821, ZSWIM8
